Paper: PMC3073041
Source: Rummagene, which extracts columns of genes from supplementary tables. Genes are given as human symbols even where the study used another organism, and not in the table's order.

Column: 12015_2010_Article_9197.nxml--Gene_symbol
Genes (71): ACAN, ACTG2, AKR1C3, ARHGAP29, ATG4B, CCND2, CDH6, CHAC1, CLDN1, CLDN11, CMKLR1, COL15A1, COL4A1, COL4A2, COXFA4L2, DDIT4, DDX3Y, EGR1, EIF1AY, ENPP2, ERAP2, ERRFI1, FBN2, GDF15, GFPT2, H2AC4, H2BC14, HAS2, HLA-DMA, IGF2, INHBA, ITGA11, ITGA8, ITIH5, JAG1, JAM2, JARID2, KCNE4, KCNK2, LBH, LRRC37A, MCAM, MMP1, MMP3, MOXD1, NFIB, NOTCH3, NREP, NTN4, PDE1C, PDE3A, PDGFA, PPT2, PSG1, PSG4, PSG7, PTGFRN, RPS4Y1, SCN9A, SEMA3A, SERPINF1, SLC7A11, SLC7A5, SORBS2, SVEP1, TCP11L2, TM6SF1, TPD52L1, USP9Y, UTY, XG

Column: 12015_2010_9197_MOESM7_ESM.doc-0-Genes
Caption: recommendations. Quantitative Real-Time PCR reactions were performed in duplicates with a final volume of **2**  Primer sequences used for qRT-PCR. (DOC 41 kb)
Genes (19): ACAN, CDH6, CLDN1, CLDN11, COL15A1, COL4A1, COL4A2, EGFL8, ENPP2, ERAP2, GAPDH, HAS2, HPRT1, ITGA8, JAG1, MCAM, MMP3, PPT2, SDHA
